Source: Rummagene, which extracts columns of genes from supplementary tables. Genes are given as human symbols even where the study used another organism, and not in the table's order.

Genes (5): HOXA10 IGF1 IGF1R IQGAP1 LIF
Column: biomolecules-15-00106.nxml-Table_1-Targets_1

Paper: PMC11764156
